Paper: PMC9593815 (part 1 of 2)
Source: Rummagene, which extracts columns of genes from supplementary tables. Genes are given as human symbols even where the study used another organism, and not in the table's order.

Column: mmc6.xlsx-H-Unnamed_1
Caption: Table S6. Inferred peak to gene links, TF motif and GO-term enrichment of Day 0(A) Inferred peak to gene links Day 0; (B) GOProfiler GO terms for Day 0 K-mean clusters 1–5; (C–G) Gene ontology annotation for peak2genelink K-mean clusters 1–5 for Day 0 using Great Tool; TF motif enrichment in Day 0 five interaction clusters (k-mean clusters 1–5), related to Fig. S6
Genes (604): AHR, AHRR, ALX1, ALX3, AR, ARID2, ARID3A, ARID3B, ARID5A, ARID5B, ARNT, ARNT2, ARX, ASCL1, ASCL2, ATF1, ATF2, ATF3, ATF4, ATF5, ATF6, ATF6B, ATF7, ATOH7, ATOH8, BACH1, BACH2, BARX1, BATF3, BBX, BCL11A, BCL11B, BCL6, BCL6B, BHLHE40, BHLHE41, BMAL1, BMAL2, BPTF, BRCA1, BSX, CBFB, CDC5L, CDX4, CEBPB, CEBPD, CEBPG, CEBPZ, CENPB, CIC, CLOCK, CPEB1, CREB1, CREB3, CREB3L1, CREB3L2, CREB3L3, CREB3L4, CREB5, CREM, CRX, CTCF, CTCFL, CUX1, CUX2, CXXC1, DBP, DBX2, DDIT3, DLX1, DLX2, DLX3, DLX4, DLX5, DMBX1, DMRT1, DMRTA2, DNMT1, E2F1, E2F2, E2F3, E2F4, E2F5, E2F6, E2F7, E2F8, E4F1, EBF1, EGR1, EGR2, EGR3, EGR4, ELF1, ELF2, ELF3, ELF4, ELK1, ELK3, ELK4, EMX1, EMX2, EN1, ENO1, EP300, EPAS1, ERF, ERG, ESR2, ESRRA, ESRRG, ETS1, ETS2, ETV1, ETV2, ETV3, ETV4, ETV5, ETV6, ETV7, FEZF1, FEZF2, FLI1, FOS, FOSB, FOSL1, FOSL2, FOXA2, FOXA3, FOXB1, FOXC1, FOXC2, FOXD1, FOXD4, FOXG1, FOXH1, FOXJ1, FOXJ2, FOXJ3, FOXK1, FOXK2, FOXL2, FOXM1, FOXN2, FOXO1, FOXO3, FOXO4, FOXO6, FOXP1, FOXP2, FOXP3, FOXS1, FUBP1, GABPA, GATA2, GATA3, GBX2, GFI1, GFI1B, GLI1, GLI2, GLI3, GLIS2, GLIS3, GMEB1, GMEB2, GRHL1, GSC, GSX1, GSX2, HAND2, HBP1, HDX, HES1, HES2, HES4, HES5, HES7, HESX1, HEY1, HEY2, HEYL, HHEX, HIC1, HIC2, HIF1A, HINFP, HIVEP1, HIVEP2, HIVEP3, HLF, HLTF, HLX, HMBOX1, HMG20B, HMGA1, HMGA2, HMX1, HMX2, HMX3, HNF1B, HNF4G, HOMEZ, HSF1, HSF2, HSF4, ID1, ID2, ID3, ID4, IKZF1, IKZF4, INSM1, IRF1, IRF2, IRF3, IRF4, IRF5, IRF6, IRF7, IRF8, IRF9, IRX1, IRX2, IRX3, IRX4, IRX5, ISL1, ISL2, JDP2, JUN, JUNB, JUND, KDM2B, KLF1, KLF10, KLF11, KLF12, KLF13, KLF14, KLF15, KLF16, KLF2, KLF3, KLF4, KLF5, KLF6, KLF7, KLF8, KLF9, LBX2, LCOR, LEF1, LHX1, LHX2, LHX4, LHX5, LHX6, LHX8, LHX9, LIN54, LMO2, LMX1A, LMX1B, LYL1, MAF, MAFA, MAFB, MAFF, MAFG, MAFK, MAX, MAZ, MBD2, MECOM, MECP2, MEF2A, MEF2D, MEIS1, MEIS2, MEIS3, MEOX1, MESP1, MESP2, MGA, MITF, MIXL1, MLX, MLXIP, MLXIPL, MNT, MNX1, MSC, MSX1, MSX2, MTF1, MXI1, MYB, MYBL1, MYBL2, MYC, MYCN, MYF6, MYPOP, MZF1, NAIF1, NANOG, NEUROD1, NEUROD4, NEUROG1, NFAT5, NFATC1, NFATC2, NFATC3, NFATC4, NFE2, NFE2L1, NFE2L2, NFE2L3, NFIA, NFIB, NFIC, NFIL3, NFIX, NFKB1, NFKB2, NFYA, NFYB, NFYC, NHLH1, NHLH2, NPAS1, NPAS2, NPAS3, NPAS4, NR0B1, NR1D1, NR1D2, NR1H2, NR1H3, NR1I2, NR1I3, NR2C1, NR2C2, NR2E1, NR2E3, NR2F2, NR2F6, NR3C1, NR3C2, NR4A1, NR4A2, NR4A3, NR5A2, NR6A1, NRF1, NRL, OLIG1, OLIG2, OLIG3, ONECUT1, ONECUT2, ONECUT3, OSR1, OSR2, OTP, OTX1, OTX2, OVOL1, PATZ1, PAX2, PAX5, PAX6, PAX7, PAX8, PAX9, PBX1, PBX2, PBX3, PBX4, PHOX2A, PITX1, PITX2, PITX3, PKNOX1, PKNOX2, PLAG1, PLAGL1, POU2F1, POU2F2, POU2F3, POU3F1, POU3F2, POU3F3, POU3F4, POU4F1, POU5F1, POU6F1, POU6F2, PPARA, PPARD, PPARG, PRDM1, PRDM16, PRDM4, PROX1, PRRX1, PRRX2, PURA, RARA, RARB, RARG, RAX, RBPJ, REL, RELA, RELB, REST, RFX1, RFX2, RFX3, RFX4, RFX5, RFX7, RFX8, RORA, RORB, RORC, RREB1, RUNX1, RUNX2, RUNX3, RXRA, RXRB, RXRG, SCRT1, SCRT2, SHOX2, SIM1, SIM2, SIX1, SIX2, SIX4, SIX5, SIX6, SMAD1, SMAD2, SMAD3, SMAD4, SMAD5, SMAD9, SMARCC1, SMARCC2, SNAI1, SNAI2, SNAI3, SOHLH2, SOX1, SOX10, SOX11, SOX12, SOX13, SOX14, SOX15, SOX18, SOX2, SOX21, SOX3, SOX30, SOX4, SOX5, SOX6, SOX7, SOX8, SOX9, SP1, SP3, SP4, SP5, SP6, SP7, SP8, SP9, SPDEF, SPI1, SPIB, SREBF1, SREBF2, SRF, STAT1, STAT2, STAT3, STAT4, STAT5A, STAT5B, STAT6, TAL2, TBP, TBR1, TBX10, TBX15, TBX18, TBX19, TBX22, TCF12, TCF15, TCF21, TCF3, TCF4, TCF7, TCF7L1, TCF7L2, TCFL5, TEAD1, TEAD3, TEAD4, TEF, TERF2, TET1, TFAP2A, TFAP2B, TFAP2C, TFAP4, TFCP2, TFCP2L1, TFDP1, TFDP2, TFE3, TFEB, TGIF1, TGIF2, THAP1, THRA, THRB, TLX3, TOPORS, TP53, TP73, TWIST1, UBP1, USF1, USF2, VAX1, VAX2, VDR, VENTX, VTN, XBP1, YBX1, YBX2, YY1, YY2, ZBTB1, ZBTB12, ZBTB3, ZBTB33, ZBTB4, ZBTB42, ZBTB47, ZBTB49, ZBTB6, ZBTB7A, ZBTB7B, ZBTB7C, ZFHX2, ZFHX3, ZFP42, ZFX, ZHX1, ZIC1, ZIC2, ZIC3, ZIC4, ZIC5, ZKSCAN1, ZKSCAN3, ZKSCAN4, ZNF143, ZNF148, ZNF202, ZNF219, ZNF232, ZNF263, ZNF274, ZNF281, ZNF282, ZNF32, ZNF333, ZNF35, ZNF350, ZNF354C, ZNF384, ZNF410, ZNF423, ZNF524, ZNF589, ZNF652, ZNF691, ZNF713, ZNF740, ZNF75A, ZNF75D, ZNF76, ZNF784, ZSCAN10

Column: mmc6.xlsx-H-Unnamed_11; mmc6.xlsx-H-Unnamed_14; mmc5.xlsx-I-Unnamed_11; mmc5.xlsx-I-Unnamed_14
Genes (616): AHR, AHRR, ALX1, ALX3, AR, ARID2, ARID3A, ARID3B, ARID5A, ARID5B, ARNT, ARNT2, ARX, ASCL1, ASCL2, ATF1, ATF2, ATF3, ATF4, ATF5, ATF6, ATF6B, ATF7, ATOH7, ATOH8, BACH1, BACH2, BARX1, BATF3, BBX, BCL11A, BCL11B, BCL6, BCL6B, BHLHE40, BHLHE41, BMAL1, BMAL2, BPTF, BRCA1, BSX, CBFB, CDC5L, CDX4, CEBPA, CEBPB, CEBPD, CEBPG, CEBPZ, CENPB, CIC, CLOCK, CPEB1, CREB1, CREB3, CREB3L1, CREB3L2, CREB3L3, CREB3L4, CREB5, CREM, CRX, CTCF, CTCFL, CUX1, CUX2, CXXC1, DBP, DBX2, DDIT3, DLX1, DLX2, DLX3, DLX4, DLX5, DLX6, DMBX1, DMRT1, DMRTA2, DNMT1, E2F1, E2F2, E2F3, E2F4, E2F5, E2F6, E2F7, E2F8, E4F1, EBF1, EGR1, EGR2, EGR3, EGR4, ELF1, ELF2, ELF3, ELF4, ELK1, ELK3, ELK4, EMX1, EMX2, EN1, ENO1, EP300, EPAS1, ERF, ERG, ESR2, ESRRA, ESRRG, ETS1, ETS2, ETV1, ETV2, ETV3, ETV4, ETV5, ETV6, ETV7, FEZF1, FEZF2, FLI1, FOS, FOSB, FOSL1, FOSL2, FOXA2, FOXA3, FOXB1, FOXC1, FOXC2, FOXD1, FOXD3, FOXD4, FOXG1, FOXH1, FOXJ1, FOXJ2, FOXJ3, FOXK1, FOXK2, FOXL2, FOXM1, FOXN2, FOXN3, FOXO1, FOXO3, FOXO4, FOXO6, FOXP1, FOXP2, FOXP3, FOXP4, FOXS1, FUBP1, GABPA, GATA2, GATA3, GBX2, GFI1, GFI1B, GLI1, GLI2, GLI3, GLIS2, GLIS3, GMEB1, GMEB2, GRHL1, GSC, GSX1, GSX2, HAND2, HBP1, HDX, HES1, HES2, HES4, HES5, HES7, HESX1, HEY1, HEY2, HEYL, HHEX, HIC1, HIC2, HIF1A, HINFP, HIVEP1, HIVEP2, HIVEP3, HLF, HLTF, HLX, HMBOX1, HMG20B, HMGA1, HMGA2, HMX1, HMX2, HMX3, HNF1B, HNF4G, HOMEZ, HSF1, HSF2, HSF4, ID1, ID2, ID3, ID4, IKZF1, IKZF4, INSM1, IRF1, IRF2, IRF3, IRF4, IRF5, IRF6, IRF7, IRF8, IRF9, IRX1, IRX2, IRX3, IRX4, IRX5, ISL1, ISL2, JDP2, JUN, JUNB, JUND, KDM2B, KLF1, KLF10, KLF11, KLF12, KLF13, KLF14, KLF15, KLF16, KLF2, KLF3, KLF4, KLF5, KLF6, KLF7, KLF8, KLF9, LBX2, LCOR, LEF1, LHX1, LHX2, LHX4, LHX5, LHX6, LHX8, LHX9, LIN54, LMO2, LMX1A, LMX1B, LYL1, MAF, MAFA, MAFB, MAFF, MAFG, MAFK, MAX, MAZ, MBD2, MECOM, MECP2, MEF2A, MEF2C, MEF2D, MEIS1, MEIS2, MEIS3, MEOX1, MESP1, MESP2, MGA, MITF, MIXL1, MLX, MLXIP, MLXIPL, MNT, MNX1, MSC, MSX1, MSX2, MTF1, MXI1, MYB, MYBL1, MYBL2, MYC, MYCN, MYF6, MYPOP, MZF1, NAIF1, NANOG, NEUROD1, NEUROD4, NEUROG1, NFAT5, NFATC1, NFATC2, NFATC3, NFATC4, NFE2, NFE2L1, NFE2L2, NFE2L3, NFIA, NFIB, NFIC, NFIL3, NFIX, NFKB1, NFKB2, NFYA, NFYB, NFYC, NHLH1, NHLH2, NPAS1, NPAS2, NPAS3, NPAS4, NR0B1, NR1D1, NR1D2, NR1H2, NR1H3, NR1I2, NR1I3, NR2C1, NR2C2, NR2E1, NR2E3, NR2F1, NR2F2, NR2F6, NR3C1, NR3C2, NR4A1, NR4A2, NR4A3, NR5A2, NR6A1, NRF1, NRL, OLIG1, OLIG2, OLIG3, ONECUT1, ONECUT2, ONECUT3, OSR1, OSR2, OTP, OTX1, OTX2, OVOL1, PATZ1, PAX2, PAX5, PAX6, PAX7, PAX8, PAX9, PBX1, PBX2, PBX3, PBX4, PHOX2A, PITX1, PITX2, PITX3, PKNOX1, PKNOX2, PLAG1, PLAGL1, POU2F1, POU2F2, POU2F3, POU3F1, POU3F2, POU3F3, POU3F4, POU4F1, POU5F1, POU6F1, POU6F2, PPARA, PPARD, PPARG, PRDM1, PRDM16, PRDM4, PROX1, PRRX1, PRRX2, PURA, RARA, RARB, RARG, RAX, RBPJ, REL, RELA, RELB, REST, RFX1, RFX2, RFX3, RFX4, RFX5, RFX7, RFX8, RHOXF1, RORA, RORB, RORC, RREB1, RUNX1, RUNX2, RUNX3, RXRA, RXRB, RXRG, SCRT1, SCRT2, SHOX2, SIM1, SIM2, SIX1, SIX2, SIX3, SIX4, SIX5, SIX6, SMAD1, SMAD2, SMAD3, SMAD4, SMAD5, SMAD9, SMARCC1, SMARCC2, SNAI1, SNAI2, SNAI3, SOHLH2, SOX1, SOX10, SOX11, SOX12, SOX13, SOX14, SOX15, SOX18, SOX2, SOX21, SOX3, SOX30, SOX4, SOX5, SOX6, SOX7, SOX8, SOX9, SP1, SP2, SP3, SP4, SP5, SP6, SP7, SP8, SP9, SPDEF, SPI1, SPIB, SREBF1, SREBF2, SRF, STAT1, STAT2, STAT3, STAT4, STAT5A, STAT5B, STAT6, TAL2, TBP, TBR1, TBX10, TBX15, TBX18, TBX19, TBX22, TCF12, TCF15, TCF21, TCF3, TCF4, TCF7, TCF7L1, TCF7L2, TCFL5, TEAD1, TEAD3, TEAD4, TEF, TERF2, TET1, TFAP2A, TFAP2B, TFAP2C, TFAP4, TFCP2, TFCP2L1, TFDP1, TFDP2, TFE3, TFEB, TGIF1, TGIF2, THAP1, THRA, THRB, TLX3, TOPORS, TP53, TP73, TWIST1, UBP1, USF1, USF2, VAX1, VAX2, VDR, VENTX, VTN, XBP1, YBX1, YBX2, YY1, YY2, ZBTB1, ZBTB12, ZBTB3, ZBTB33, ZBTB4, ZBTB42, ZBTB47, ZBTB49, ZBTB6, ZBTB7A, ZBTB7B, ZBTB7C, ZEB1, ZFHX2, ZFHX3, ZFP42, ZFX, ZHX1, ZIC1, ZIC2, ZIC3, ZIC4, ZIC5, ZKSCAN1, ZKSCAN3, ZKSCAN4, ZNF143, ZNF148, ZNF202, ZNF219, ZNF232, ZNF263, ZNF274, ZNF281, ZNF282, ZNF32, ZNF333, ZNF35, ZNF350, ZNF354C, ZNF384, ZNF410, ZNF423, ZNF524, ZNF589, ZNF652, ZNF691, ZNF713, ZNF740, ZNF75A, ZNF75D, ZNF76, ZNF784, ZSCAN10, ZSCAN16

Column: mmc4.xlsx-C-Table_S4C_Differential_expression_analysis_of_scRNA_data_between_Day_0_and_7_Related_to_Figure_4_and_S4
Caption: Table S4. Quality control, cell metadata, and cluster information, related to Figs. 4 and S4(A) Cell Ranger QC output. (B) Cell numbers and cluster populations (%) per timepoint. (C–G) Differential gene expression analysis between Days 0, 7, 13 and 20. (H) Percent overlap significantly differentially expressed genes between RNA-seq and scRNA-seq, related to Fig. 4
Genes (810): AASS, ABI2, ACAA2, ACLY, ACTN1, ADISSP, ADM, ADRM1, AFG3L2, AHCY, AK4, AKAP1, AKAP9, AKIRIN1, ALG3, AMD1, ANKRD26, ANKS6, ANP32A, ANXA11, ANXA2, AP1M2, APELA, APOC1, APOE, APRT, ARFGEF1, ARGLU1, ARHGAP5, ARID4B, ARL4C, ARL6IP1, ARPC5L, ASRGL1, ATIC, ATP1A2, ATP1B3, ATP2B1, ATP5IF1, ATP5MC1, ATP5MC3, ATP5ME, ATP6V0B, ATRX, AURKAIP1, BASP1, BAX, BAZ2B, BCL11A, BNIP3, BNIP3L, BOLA3, BOP1, BTG1, C12orf57, C14orf119, C1GALT1, C1QBP, C1orf21, CACYBP, CADM1, CALR, CAMK2N1, CAPN1, CASP8AP2, CBR1, CBX1, CBX5, CCDC14, CCDC85B, CCDC88A, CCND2, CCNG2, CCNI, CCT3, CD24, CD2AP, CD320, CD9, CD99, CDC123, CDH1, CDH11, CDH2, CDH3, CEBPZ, CEBPZOS, CELF2, CENPF, CENPV, CENPW, CEP290, CEP78, CGNL1, CHCHD10, CHCHD2, CHD6, CHD7, CHD9, CHKA, CIBAR1, CIRBP, CITED2, CKAP2, CLDN6, CLDN7, CNMD, CNN2, CNN3, CNTNAP2, COA4, COA6, COL11A1, COL18A1, COL2A1, COL4A2, COPZ1, COTL1, COX17, COX5A, COX5B, COX7B, COX7C, CRABP1, CRABP2, CRIPTO, CRMP1, CSRP2, CTNNBIP1, CTSC, CTSV, CXXC4, CXXC5, CYB5A, CYBA, CYC1, CYCS, CYP2S1, DAAM1, DAZAP1, DBI, DCAF13, DCTN2, DCTN3, DCUN1D5, DDAH2, DDIT4, DDT, DDX21, DDX39A, DDX5, DERA, DHCR24, DIAPH2, DLK1, DMKN, DNMT3B, DPPA4, DSG2, DST, DSTN, DUSP23, DUSP4, DUSP6, DUT, DYNLL1, DYNLL2, DYNLT2B, EBNA1BP2, EBPL, ECI2, EEF1E1, EFNA5, EFNB1, EID1, EIF2AK4, EIF3B, EIF3L, EIF4G1, EIF5A, ELOC, ELP5, EMC6, EMD, EMG1, EPB41, EPB41L2, EPCAM, EPHA1, EPHA4, ERBB2, ESD, ESRP1, ETF1, ETV4, ETV5, EVL, EXOSC5, EZH2, EZR, F11R, FABP5, FABP7, FADS1, FAM162A, FAM174C, FAT1, FBLIM1, FBLN1, FBXO2, FEZ1, FEZF1, FGF2, FJX1, FKBP4, FLNA, FLT1, FLVCR1, FOXG1, FOXH1, FOXN3, FRAS1, FRAT2, FRZB, FTH1, FTL, FUT8, FXYD5, FXYD6, FYN, FZD2, FZD3, FZD5, FZD7, GABRB3, GADD45GIP1, GAL, GAMT, GCHFR, GFUS, GJA1, GLCCI1, GLI3, GLUL, GNAI2, GNAS, GNL3, GOLGB1, GPATCH4, GPC3, GPC4, GPI, GPR160, GPR176, GREB1L, GRID2, GSPT1, GSTO1, GULP1, H1-0, H1-10, H1-3, H2AZ2, H3-3B, HACD3, HCFC1R1, HDDC2, HES4, HES5, HIPK2, HK1, HLTF, HMGA2, HMGB2, HMGB3, HMGN2, HNRNPA0, HNRNPA1, HNRNPAB, HNRNPR, HOMER3, HOOK1, HP1BP3, HPF1, HSP90AA1, HSP90AB1, HSP90B1, HSPA4, HSPA5, HSPA8, HSPA9, HSPD1, HSPE1, HTATIP2, ID1, ID2, ID3, IDH2, IFITM3, IFRD2, IFT57, IFT81, IGF2BP2, IGFBP3, IGFBP4, IGFBP5, IL17RD, IMP3, IMP4, INTS13, IQGAP1, IQGAP2, ISCA1, ISOC2, ITGA6, ITM2C, ITPA, ITPR2, JADE1, JARID2, JMJD1C, JTB, JUND, KIAA0232, KIF5C, KMT2A, KMT2E, KRT18, KRT19, KRT8, KRTCAP3, L1TD1, LAGE3, LAMTOR4, LAPTM4B, LARP1, LARP7, LBR, LDB2, LDHA, LGALS1, LHX2, LITAF, LIX1, LMAN1, LMAN2, LRP2, LRRFIP1, LSM3, LSM7, LSR, LUC7L3, LYAR, MACROH2A1, MACROH2A2, MAD2L2, MAGED1, MAGED2, MAL2, MALSU1, MAP1B, MAP2, MAP2K6, MAP7, MAPK10, MARCHF6, MARCKSL1, MARVELD3, MBIP, MCRIP2, MDH2, MDK, MDN1, MEST, METRN, METTL26, METTL8, MEX3A, MFGE8, MICOS10, MID1IP1, MLEC, MLLT11, MRPL11, MRPL12, MRPL16, MRPL17, MRPL18, MRPL20, MRPL21, MRPL27, MRPL3, MRPL32, MRPL34, MRPL36, MRPL37, MRPL4, MRPL41, MRPL51, MRPL52, MRPL54, MRPS12, MRPS15, MRPS16, MRPS23, MRPS34, MRPS6, MSH2, MSI2, MT-ATP6, MT-CO2, MT-ND2, MT-ND4, MT-ND5, MT1X, MTA3, MTHFD1, MXD4, MYBL2, MYEF2, MYL12B, MYL9, N4BP2L2, NANOG, NANS, NAV1, NDUFAB1, NDUFAF4, NDUFAF8, NDUFB10, NDUFB6, NDUFB7, NDUFC1, NDUFS5, NELL2, NES, NFE2L3, NHP2, NICOL1, NIPSNAP1, NKTR, NLGN4X, NLN, NLRP1, NME1, NME3, NME4, NNAT, NOL7, NOLC1, NONO, NOP10, NOP16, NOVA1, NPM1, NPM3, NQO1, NQO2, NR2F6, NREP, NRIP1, NSD2, NSD3, NUCB2, NUCLEOLIN, NUDC, NUSAP1, OAT, OAZ1, ODC1, OGA, OLA1, OTX2, PABPC4, PAK1IP1, PAK2, PALLD, PAMR1, PAWR, PAX6, PCM1, PDCD4, PDGFA, PDHB, PDIA4, PDLIM1, PDLIM2, PDLIM7, PDPN, PDXK, PEG10, PFDN4, PFKP, PFN1, PFN2, PGAM1, PGAP1, PGK1, PGM1, PGRMC1, PHACTR2, PHB1, PHC1, PHC2, PHF6, PHIP, PIAS1, PIF1, PIK3R3, PIM1, PIM2, PLAAT3, PLIN2, PLPP2, PLS3, PMAIP1, PMEL, PNISR, PNN, PNO1, PNRC1, PODXL, POLR1D, POLR2F, POLR2H, POLR2L, POLR3G, POMP, PON2, POP7, POU3F1, POU5F1, PPDPF, PPIB, PPP1R14A, PPP1R14B, PRDX1, PRDX2, PRDX4, PRDX6, PRELID1, PRR13, PRRC2B, PRSS23, PRSS8, PRTG, PRXL2A, PSAT1, PSMA2, PSMA5, PSMA7, PSMB1, PSMB6, PSMD7, PSMG4, PTGES3, PTGR1, PTMA, PTMS, PTN, PTPRZ1, PYCARD, QKI, RAB13, RAB17, RAB25, RAB34, RABGAP1L, RAC3, RAN, RARRES2, RASGRP2, RASL11B, RAX, RBFOX2, RBM47, RBMX, RBPMS, RBPMS2, RCC2, RCN1, RCN2, RDX, REEP5, REXO2, RO60, ROBO1, ROR1, RPL22L1, RPL36AL, RPL39L, RPS11, RPS19BP1, RPS4X, RRAS2, RRBP1, RRM1, RSF1, RTN3, S100A10, S100A11, S100A4, S100A6, SALL2, SAP18, SAV1, SCD, SCG3, SCG5, SCGB3A2, SDF2L1, SDHB, SDHD, SEC61B, SEC61G, SELENOW, SEPHS1, SEPTIN11, SERBP1, SERF2, SERP1, SERPINE2, SERPINH1, SESN3, SESTD1, SFT2D1, SHC1, SIX3, SKIL, SLC16A1, SLC25A39, SLC25A4, SLC25A5, SLC2A3, SLC33A2, SLC38A2, SLC39A1, SLC39A14, SLC5A3, SLC6A6, SLC6A8, SLC7A11, SLC7A3, SLC7A5, SLC7A8, SLIRP, SMC4, SMOC1, SNRPA1, SNRPD1, SNRPG, SNRPN, SNX5, SOCS1, SOX11, SOX2, SOX21, SOX4, SOX5, SPATS2L, SPINT1, SPINT2, SPP1, SPRY1, SPRY2, SPTBN1, SREK1, SREK1IP1, SRM, SRSF5, SSBP1, SSBP2, SSNA1, SSR3, SSU72, STMN1, SVIL, SYNE2, SYT1, TAF9, TAGLN, TAGLN2, TALDO1, TARS1, TBCA, TBL1X, TBL1XR1, TCAF1, TCF12, TCF4, TCF7L1, TCOF1, TDRP, TEAD1, TEAD4, TENT5B, TERF1, THOC6, THY1, TIA1, TIMCC, TIMM10, TIMM13, TIMM50, TIMM8A, TKT, TLE4, TMA7, TMED2, TMEM123, TMEM141, TMEM147, TMEM160, TMEM205, TMPO, TMSB15A, TMSB4X, TNFRSF12A, TNIK, TNRC6B, TOMM20, TOMM40, TOMM7, TOX3, TPBG, TPM3, TRAPPC2L, TRDN, TRIAP1, TRIM24, TRIM44, TRIP6, TRMT112, TSC22D1, TSLIG3A, TSPAN3, TSPAN6, TSR1, TSTD1, TTC3, TTYH1, TUBA1A, TUBA1B, TUBA1C, TUBA4A, TUBB2A, TUNAR, TUT4, TXLNG, TXN, TXNDC17, TXNIP, TYMS, UBE2H, UBE2L3, UBE2L6, UBE2R2, UBE2S, UCHL1, UCHL3, UGP2, UQCC3, UQCC5, UQCRH, UQCRQ, USO1, USP11, USP28, USP44, USP9X, VAMP8, VASH2, VASP, VCL, VDAC1, VDAC2, VEZF1, VIM, VRTN, VSNL1, WASF3, WDR1, WDR43, WDR54, WFDC2, WNT5B, WSB1, WWC2, YBX3, YIF1A, ZBTB44, ZEB1, ZFAND5, ZFHX4, ZFP36L1, ZFP36L2, ZFP42, ZFYVE16, ZIC2, ZKSCAN1, ZNF219, ZNF292, ZNF428, ZNF462, ZNF521, ZNF608, ZNF770, ZNRD2, ZSCAN10, ZYX

Column: mmc4.xlsx-D-Table_S4D_Differential_expression_analysis_of_scRNA_data_between_Day_0_and_13_Related_to_Figure_4_and_S4
Genes (871): AARS1, AASDHPPT, AASS, ACADM, ACTG1, ACTL6A, ACTN1, ADAR, ADM, AHCY, AK4, AKAP1, AKAP9, AKIRIN1, AKR7A2, AKT3, AMD1, ANKRD26, ANP32A, ANP32B, ANXA11, AP1M2, APELA, APLP1, APOC1, APOE, APRT, ARFGEF1, ARK2C, ARL2, ARL2BP, ARL3, ARL4C, ARL6IP1, ARMCX3, ARPC5L, ASNS, ASRGL1, ATAD2, ATF4, ATIC, ATP2B1, ATP5F1E, ATP5IF1, ATP5MC1, ATP5MC2, ATP6V0E2, ATRX, AURKAIP1, BASP1, BAX, BAZ1A, BAZ2B, BCAT1, BCL11A, BCL2L12, BCL7A, BLVRB, BMP7, BNIP3, BNIP3L, BORCS7, BRD8, BTG1, C12orf57, C14orf132, C1GALT1, C1QBP, C21orf58, CACYBP, CADM1, CALM2, CALR, CAMK2N1, CBR1, CBX1, CBX5, CCDC167, CCDC34, CCDC50, CCDC88A, CCNB2, CCNC, CCND1, CCNI, CD24, CD2AP, CD9, CD99, CDCA7, CDH1, CDH2, CDH3, CDK4, CDK5RAP2, CDK6, CDKN1C, CEBPZ, CEBPZOS, CECR2, CELF2, CENPF, CENPV, CEP290, CEP78, CETN2, CFAP36, CFL2, CGNL1, CHCHD10, CHD3, CHD9, CHMP3, CIBAR1, CIRBP, CITED2, CKAP2, CKB, CLDN10, CLDN6, CLDN7, CLIC4, CLSPN, CLTC, CNIH2, CNMD, CNN2, CNN3, CNTNAP2, COA4, COL11A1, COL18A1, COL2A1, COL4A2, COL5A2, COL9A1, COPZ1, COTL1, COX7C, CPE, CRABP1, CRABP2, CRB2, CRIPTO, CRMP1, CRTAP, CSRP2, CST3, CTNNB1, CTNNBIP1, CTSC, CTSV, CTXN1, CUEDC2, CXXC4, CYB5A, CYBA, CYCS, CYP2S1, DAAM1, DAZAP1, DCP2, DCTN2, DCTN3, DCUN1D5, DCX, DDAH2, DDR1, DDT, DDX21, DDX5, DECR1, DESI2, DHCR24, DIAPH2, DICER1, DLK1, DMKN, DNAJA1, DNAJC1, DNAJC9, DNMT3B, DPCD, DPPA4, DPYSL2, DPYSL4, DPYSL5, DSG2, DSP, DUSP23, DUSP4, DUT, DYNC1I2, DYNC2I1, DYNLT1, DYNLT2B, EEF1E1, EFHC1, EFNA5, EFNB1, EID1, EIF2AK4, EIF2S2, EIF3A, EIF3B, EIF4EBP1, EIF4G1, EIF5A, EMD, EMG1, ENC1, ENO1, EPB41, EPB41L2, EPCAM, EPHA1, EPHA4, EPRS1, ERBB2, ERCC1, ESD, ESRP1, ETF1, ETV4, EVL, EXOSC5, EZH2, EZR, F11R, F2R, FABP7, FAM107B, FAM133B, FAM162A, FAM174C, FAM204A, FAM241B, FAM89B, FBL, FBLIM1, FBLN1, FBXO2, FDPS, FEZ1, FEZF1, FGF2, FGFR1, FHL1, FJX1, FKBP4, FLNA, FLRT3, FLT1, FLVCR1, FNDC3A, FOXG1, FOXH1, FOXN3, FRAS1, FRAT2, FRZB, FTH1, FTL, FUNDC2, FXYD5, FXYD6, FYN, FZD2, FZD3, FZD5, FZD7, FZD8, GABRB3, GADD45GIP1, GAL, GAMT, GDF11, GINS2, GJA1, GLI3, GNAI2, GNAS, GNL3, GPATCH4, GPC3, GPC4, GPR160, GPR176, GRID2, GSPT1, GSTA4, GULP1, H1-10, H1-3, H2AX, H2AZ2, H4C3, HACD3, HCRT, HES1, HES4, HES5, HES6, HIPK2, HK1, HMGA1, HMGA2, HMGB2, HMGCS1, HMGN2, HNRNPA0, HNRNPA1, HNRNPDL, HNRNPR, HOMER3, HOOK1, HP1BP3, HSP90AB1, HSPA4, HSPA8, HSPA9, HSPD1, HSPE1, HTATIP2, IARS1, ID1, ID2, ID3, ID4, IDH2, IDI1, IFITM3, IFT22, IFT52, IFT57, IFT81, IGFBP2, IGFBP4, IL17RD, IMP4, INTS13, INTU, IQGAP1, IQGAP2, ISYNA1, ITGA6, ITGB5, ITM2C, ITPR2, JADE1, JARID2, JMJD1C, JUND, KCNQ2, KIDINS220, KIF3A, KIF5B, KIF5C, KLHDC8B, KMT2E, KRAS, KRT18, KRT19, KRT8, KRTCAP3, L1TD1, LAMTOR4, LAPTM4B, LARP1, LARP7, LARS1, LBR, LDB2, LDHA, LGALS1, LHX2, LIN28A, LINGO1, LITAF, LMNB1, LMO3, LRP2, LRPPRC, LRRFIP1, LSM12, LSR, LTBP1, LUC7L3, LYAR, LYRM2, MACROH2A1, MACROH2A2, MAD2L2, MAGED1, MAGED2, MAGEF1, MAL2, MAP1B, MAP2, MAP3K13, MAP6, MAP7, MAP7D1, MAP9, MAPK10, MARCHF6, MARCKS, MARCKSL1, MARVELD3, MBIP, MCM7, MCRIP2, MDK, MDN1, MEAF6, MEIS2, MEST, METRN, METTL8, METTL9, MEX3A, MFGE8, MFHAS1, MGST1, MID1IP1, MIF, MIMS2, MKI67, MLEC, MLLT11, MMD, MORN2, MRPL12, MRPL14, MRPL17, MRPL52, MRPS12, MRPS16, MRPS34, MSH2, MSI1, MSI2, MSRB2, MT-ATP6, MT-CO1, MT-CO2, MT-CO3, MT-ND2, MT-ND4, MT1X, MTA3, MTHFD1, MTHFD1L, MTHFD2, MXD4, MXRA7, MYBL2, MYEF2, MYL9, MZT2B, NAA38, NANOG, NCALD, NDN, NDUFB11, NELFCD, NELL2, NES, NET1, NETO2, NFE2L3, NICOL1, NIN, NKAIN4, NKX2-1, NLGN4X, NLN, NLRP1, NME3, NME4, NNAT, NOLC1, NONO, NOP16, NOVA1, NPM1, NQO2, NR6A1, NRCAM, NREP, NRIP1, NSD2, NSD3, NT5C3B, NUCB2, NUCLEOLIN, NUFIP2, NUSAP1, OAT, OAZ1, OAZ2, ODC1, ODF2L, OTX2, PABPC1, PAFAH1B3, PAICS, PAK1IP1, PAK2, PALLD, PAWR, PBRM1, PBX3, PCBP4, PCDH17, PCDH19, PCM1, PCNX4, PDCD4, PDGFA, PDHB, PDLIM1, PDLIM2, PDLIM7, PDPN, PEG10, PET100, PFDN4, PFKP, PFN1, PFN2, PGAM1, PGK1, PGM1, PHACTR2, PHB1, PHC1, PHC2, PHF6, PHGDH, PHPT1, PHTF1, PIERCE1, PIK3R3, PIM1, PIM2, PKIA, PKIG, PKN2, PLAAT3, PLCH1, PLEKHA5, PLEKHO1, PLIN2, PLP1, PLPP2, PLPPR3, PLS3, PMAIP1, PNMA1, PNRC1, PODXL, POLR1D, POLR3G, POMP, PON2, POP7, POU5F1, PPDPF, PPP1R14A, PRDX1, PRDX2, PRELID1, PRKCI, PRR13, PRSS23, PRSS8, PRTG, PRXL2A, PSD3, PSIP1, PSMG4, PTBP3, PTMA, PTMS, PTN, PTOV1, PTPN14, PTPRZ1, PUF60, PYCARD, QKI, QPRT, RAB13, RAB17, RAB25, RAB34, RAB3B, RAB8B, RABGAP1L, RAC3, RARRES2, RASGRP2, RASL11B, RBM47, RBMS1, RBMX, RBP1, RBPMS, RBPMS2, RCC2, RCN1, RCN2, RDX, REEP5, REXO2, RGMA, RNF130, RO60, ROR1, RPA2, RPL12, RPL22L1, RPL36AL, RPL39L, RPS12, RPS19BP1, RPS27A, RRAS2, RRBP1, RRM1, RSF1, RTN3, RUFY3, S100A10, S100A11, S100A4, S100A6, SALL4, SAP30, SARAF, SAV1, SCCPDH, SCD, SCG3, SCGB3A2, SEMA5A, SEMA6A, SEPHS1, SEPTIN11, SEPTIN6, SERP1, SERPINH1, SESTD1, SET, SFPQ, SFRP1, SFRP2, SH3BGRL, SHC1, SHISA2, SHMT2, SHROOM3, SHTN1, SINHCAF, SIX3, SKA2, SLC16A1, SLC1A5, SLC25A39, SLC25A5, SLC29A1, SLC2A3, SLC38A2, SLC39A1, SLC39A14, SLC39A6, SLC3A2, SLC44A1, SLC6A6, SLC7A3, SLC7A5, SLC7A8, SLIRP, SMARCB1, SMARCC2, SMC4, SMDT1, SMOC1, SMS, SNRPA1, SNRPN, SNX5, SOCS1, SORBS2, SORL1, SOX1, SOX11, SOX2, SOX21, SOX4, SOX5, SOX9, SPA17, SPARC, SPART, SPATA33, SPATS2L, SPCS2, SPINT1, SPINT2, SPP1, SPRY1, SPRY2, SPTBN1, SREK1, SRM, SRP14, SRP9, SRSF5, SRSF6, SSBP2, SSBP4, SSR3, STARD3NL, STMN1, SVBP, SVIL, SVIP, SYNE2, SYT1, TAF1D, TAGLN2, TALDO1, TARS1, TCAF1, TCEAL7, TCF25, TCF4, TCF7L1, TCF7L2, TCOF1, TDRP, TEAD4, TENT5B, TERF1, TERF2IP, TGFBR1, TGIF1, THY1, TIA1, TIMCC, TIMM13, TIMM8A, TKT, TLE4, TMED4, TMEM106C, TMEM123, TMEM132A, TMEM147, TMEM38B, TMEM97, TMEM98, TMPO, TMSB10, TMSB15A, TNFRSF12A, TNIK, TNNI3, TNNT1, TOMM20, TOMM40, TOMM7, TOP2A, TOX3, TP53BP1, TPGS2, TPI1, TPM3, TRDN, TRIM71, TRIR, TRMT112, TSC22D1, TSEN34, TSLIG3A, TSPAN14, TSPAN18, TSPAN3, TSPAN6, TSPYL4, TSR1, TSTD1, TTC3, TTYH1, TUBA1A, TUBA1B, TUBA1C, TUBA4A, TUBB, TUBB2A, TUBB2B, TUNAR, TUT4, TXN, TXNDC17, TXNIP, TYMS, UBC, UBE2B, UBE2E3, UBE2K, UBE2L6, UBE2R2, UBR5, UGP2, UHRF1, UQCRH, USO1, USP3, USP44, USP47, USP9X, VAMP2, VAMP8, VASH2, VASP, VAX1, VCL, VDAC3, VEZF1, VIM, VPS28, VPS35, VRTN, VSNL1, WASF1, WDR43, WDR83OS, WFDC2, WNT5B, WSB1, WWC2, YARS1, YBX3, YWHAB, ZBTB16, ZBTB44, ZEB1, ZFAND5, ZFHX3, ZFHX4, ZFP36L2, ZFP42, ZIC1, ZKSCAN1, ZNF121, ZNF217, ZNF219, ZNF281, ZNF292, ZNF428, ZNF462, ZNF521, ZNF649, ZNF664, ZNF770, ZNRD2, ZSCAN10, ZYX
